Gene lists read by software from the paper's tables and supplementary files (Rummagene). Names were converted to human gene symbols, whatever the organism studied; row order is not kept.

Genes (6): ICAM1, IL6, FN1, EGF, VEGFA, GAPDH
Column: main.nxml--Gene
Caption: primers were purchased from Invitrogen and the sequences of the primers are listed in **Table 2.1**  Primer sequence and annealing temperatureGAPDHNF-κBIL-1βIL-6TNF-αVEGFICAM-1VCAM-1FNMAPK-1EGF

Paper: PMC7783672
